Gene lists read by software from the paper's tables and supplementary files (Rummagene). Names were converted to human gene symbols, whatever the organism studied; row order is not kept.

Genes (10): C5, PLAC8, C3, C7, C6, C9, SUPT20H, C4A, C2, C12orf57
Column: CRJ-19-e70066.nxml-TABLE_2-Cluster_ID

Paper: PMC11962214
